Paper: PMC6424098 (part 2 of 2)
Source: Rummagene, which extracts columns of genes from supplementary tables. Genes are given as human symbols even where the study used another organism, and not in the table's order.

Column: mmc5.xlsx-CEBP_Binder-Gene_names
Caption: express a high amount of CEBPβ and analyzed the CEBPβ interactome by mass spectrometry (**Table S4**)  Table S4. C/EBPβ Interactome in SU-DHL cells, Related to Figures 1F and 1G
Genes (1250): FKBP4, TIMM44, GATAD2B, PDHB, AIP, PSMC4, PRPF3, NAA15, NOSIP, KPNB1, RCN2, PPA1, POLD2, ERCC1, HSPE1, GNB1, HINT1, USP7, RPL6, UCHL5, ZW10, ANXA11, JUN, SERPINC1, IMPDH1, TBL1XR1, STAT1, SF3B5, MNAT1, MBD3, HDHD5, CTCF, NOP2, TCERG1, MTUS1, PCNP, RANBP1, XRCC4, RUNX3, PRMT1, LARP4B, MTHFD1, MKI67, SSRP1, PSMB3, CIC, WDR83, TTN, RRM2, RUNX1, ZNF281, TPM3, SRRT, DPYSL2, MAPRE1, NMT1, DIS3, ZNF638, DCTN1, HSPD1, POM121C, POLR2E, SYF2, HNRNPH2, H2BC26, P4HA1, HDAC2, CALU, SRSF1, CBX8, FARSA, GATA3, MSI2, NDUFA10, NOP16, PSMB7, RPS15, HSPA5, CEBPB, RPL17, GLOD4, NAIF1, PBDC1, TALDO1, HMG20A, NDUFA8, EIF4B, CFL1, SMS, ATP1B3, DDX18, KLC1, GYG1, DDX27, RAB14, ABCF2, SDCBP, WDR33, GPATCH8, TNPO1, RPS8, NOL7, NUCLEOLIN, RTCB, TIGD1, RPS23, POLDIP3, TBCA, CCT6A, RNPS1, TFRC, HDGF, AHCTF1, CDC27, RRP7A, RPL5, SMARCA5, ABRACL, ZEB2, RPS11, BANF1, XRCC1, PEBP1, FHOD1, LSM5, H2AC20, ARHGAP4, ENY2, DDX41, IARS1, AHCY, STAU2, IMMT, LRRD1, BAZ1A, RCC2, STIP1, SYMPK, YWHAG, DSG1, WDR5, ETS2, MAT2A, CLPTM1, TPT1, EIF3A, NDUFAF2, NUTF2, HPRT1, SRP68, TP53BP1, SRP54, SLIRP, SART1, SMCHD1, MCM6, HSPA9, MYDGF, ABCF1, PPP6C, SAFB2, ARMC6, TUBB6, AKAP8L, GIPC2, POLR1E, LCOR, SPC24, MATR3, BACH1, HNRNPUL1, YTHDF1, CCT8, NDRG1, COPS4, NUP214, CD2BP2, TLN1, SERPINB4, TUBA1B, SYAP1, RPS5, DR1, PRPF4, CHTOP, ZFR, RNASEH2A, RFC3, HNRNPH3, MRPS34, SFN, PRPF39, SMN1, FLNB, TCP1, OPA1, ACBD3, PSMC3, FLOT1, TRIP10, FIS1, PAF1, COG3, HLA-C, GTF2H1, THOC7, DCTN2, RPN2, SRSF4, H3-3B, SEC13, PRDX2, DCAF8, RPS18, SAE1, SRRM1, GON7, CAP1, AHSA1, GART, VASP, TEAD4, MTDH, CAST, TOP3A, BPTF, NAF1, SMARCA4, PUF60, IPO5, YEATS4, POLA2, SUPT5H, SON, SERPINA1, DDX21, RALA, SLC25A3, ZC3H11A, PFDN2, H4C1, SMARCB1, UBXN1, H2AZ1, APMAP, TPM4, ADRM1, ANP32A, RAD23A, CHORDC1, PNP, YTHDF3, TPX2, NOLC1, CLU, CRNKL1, SBNO2, YTHDF2, ALDOC, KSR1, ERO1A, PHF14, PSMD2, ARHGEF1, KTN1, ARHGDIA, AIMP1, ISY1, ACIN1, PDCD5, RPL19, APRT, TICRR, POLD3, RFX1, GSTP1, TPD52L2, CDC73, RFC4, APEH, SF1, ALDH1B1, EEF1D, NSUN2, PDHA1, PSAP, HELLS, MYCBP, MDH1, SPART, PSMD3, NFAT5, G3BP2, WDR82, HSPB1, CDKN2AIP, CRIP1, SDF2L1, RAC1, AKAP1, RSF1, NUP50, NUFIP2, EIF3D, EIF2B3, H2AC7, RAB1A, DHX36, LUZP1, EIF2A, TCF3, DDX23, NUP98, GTF2H4, CCDC97, ADNP, HNRNPA3, POLR2B, ARL6IP4, FABP5, XPA, COPS5, MTHFD2, SF3B4, TXLNG, PSMD13, PTBP1, RPL22L1, SNRNP200, LARS1, ZNF22, PIH1D1, MDH2, NDUFA2, SRSF5, RPL11, NCOR1, COPZ1, PSMC1, SNU13, CLIC1, ANP32E, PCBP1, GGH, POLR2L, RPL36, AK2, DNMT1, MRE11, IK, PDAP1, RPA1, BRIX1, TRIM28, MARK3, ATOX1, SNX6, TNS3, NFYC, CASP4, GIPC1, TUBB3, HNRNPAB, PRRC2C, HADHA, CYCS, UBAP2L, RPL7L1, COPE, ILF2, EIF3H, MSH2, SAMHD1, SF3A3, FAM50A, HP1BP3, EIF4H, RBM42, DDX39B, ZNF326, SNX1, QRICH1, GMPS, NUP133, ZC3H15, PDIA3, APEX1, SEC23IP, VBP1, SMC1A, KDM3B, UBQLN1, COP1, EIF3J, STOML2, LDHB, BCLAF1, SF3B2, RPL24, KIF14, SMC3, AKR1B1, RPS14, PSIP1, PGM2, LUC7L2, GLRX3, LAS1L, KPNA1, FOSL1, G3BP1, S100A11, YWHAE, CNP, VEZF1, NFYB, LARP1, ATF3, SRRM2, PPP2R1A, RACK1, USP11, MAD1L1, PRDX4, MRPS22, ANXA3, HNRNPC, TARDBP, RPL28, CD163, CBX1, POLR1C, CHERP, MAP3K3, SNRPA1, ZNF644, EEF2, NKX2-2, HLX, TOR1AIP1, NANS, COX5B, PRPS1, MYH9, SRSF6, RAN, HMOX2, WARS1, RBM22, DHX8, BCL7C, GSTO1, RAD50, YARS1, HNRNPK, RPLP2, CBFB, TRA2A, HSP90AB1, RPL13A, NCAPH, PSMA6, MIF, RBBP7, ST18, BCAS2, SKIL, PDIA4, TMF1, SEC24C, FASN, POLR2D, CPSF4, PFDN5, NAP1L1, PRCC, PGAM1, UBP1, POLR2A, LMNB1, COX5A, VIM, DDX6, HDAC1, PSMA3, ECH1, ELOC, XPC, SUCLG1, PSPC1, SP3, BMS1, LUC7L, TIMP1, TUBA4A, CDC42, WDR76, ATP6V1A, TRIM21, WBP11, ATP5F1B, RBX1, DHX15, SYNCRIP, JUNB, MSH6, THOC1, FUBP3, EIF2S2, RALY, LRRC59, BAG2, IMPDH2, POU2F1, DNAJB1, DKC1, HEBP2, RPL3, NUDC, PKM, KLC2, S100A7, PGRMC1, SOD2, ATXN2L, HNRNPU, BEND3, PGD, KPNA4, MRPS6, SNRPD2, SRSF7, DDB1, NONO, RPL14, NASP, NAT10, RPLP0, ENO1, MRPS23, PTMA, WDR1, TMPO, EIF4A3, TARS1, SERPINH1, FOSL2, PSME3IP1, PPHLN1, CLNS1A, RPA3, ETF1, PNN, EEF1G, ATF7, ELP1, CD99, IQGAP1, PARP1, HSBP1, PSME3, MCM2, SNAP23, H2AC14, PTGES3, NDUFS3, IRAG1, NOP58, SHMT2, TERF2, PYGL, DDIT3, RTF1, ATF4, HNRNPA2B1, DDX17, COA3, PSME1, EIF2S1, SERPINB3, EHMT1, SLC3A2, SURF4, SP1, CEBPG, IRF4, ANXA1, DRAP1, HMGB2, MTPN, RPS24, TUBB4A, DPY30, RBM10, SIRT2, PHB2, TMX1, GK, HSPH1, TRIM24, CDC5L, TSG101, PRPF19, ALYREF, AGPS, TOP1, PRDM7, PHF5A, RPN1, TSLIG3B, TCF20, KIF2C, H1-3, HSPA6, PABPC4, HNRNPD, FKBP8, U2AF2, VAT1, RBM8A, RPL23A, GPI, CDV3, RUVBL2, MYO1G, ARFGAP1, DDX20, HSP90B1, TBC1D15, B2M, DRG1, SNRPG, GALM, HSPA4, RBM25, DPF2, DDX42, CHMP4B, MTREX, NFKB1, RAB7A, SGF29, RPS20, HNRNPDL, RPL23, LMNA, ILKAP, FAU, KHSRP, CUX1, TOMM70, PARK7, IRF2BP1, YWHAB, IFI16, UQCRC2, PRDX6, MCM3, SFXN1, ZBTB33, UBTF, ANP32B, H3-4, CREB5, SDHB, TSGA10, ACAA2, DDX5, ASH2L, MGME1, PRKDC, GGCT, CTSL, IRF2BPL, SUMO1, SSB, LEO1, PABPN1, MSN, CHCHD3, TOMM40, RPL29, FEN1, H2AX, GRPEL1, GTPBP4, HSP90AA1, POLR2G, RPL7, BCAP31, RASGRP2, DNAJA2, PSMD1, RPL15, ALDOA, DYNLRB1, RPS28, BATF, PRKAR2A, PPIB, STOM, CLIP1, CREB1, UBA2, LRPPRC, NOP56, TSHZ3, PAFAH1B3, EDF1, STAT5B, SNRPD1, CCAR1, RHOC, DDX1, CNOT2, SRP14, PRMT5, BUB3, RPL8, DSP, RPL32, GOSR1, S100A6, PRKCSH, H2BC13, MARCKSL1, PSMD8, TPI1, RPS21, RANBP2, NME2, LSM2, IDH3A, HCLS1, ZNF292, ACTR2, TXNDC12, NAP1L4, EXOSC10, RPL22, UHRF1, PSMD6, CPNE1, SEC24D, PTCD3, ZNF384, HNRNPR, LEMD3, HMGB3, H1-10, PRP4K, NBR1, SNRPD3, KIF5B, TAF7, PRPF8, GRWD1, EIF2AK2, HARS1, RRS1, HLA-A, VDAC1, CLTC, PES1, DNAJA3, GAPDH, MPHOSPH10, TFAM, S100A10, QKI, CSTB, STAU1, IGF2BP2, MANF, CANX, EFHD2, NAA10, FYTTD1, MSH3, LUC7L3, LSM14A, HNRNPF, SCCPDH, DLD, NUP153, RTRAF, INIP, GTF3C4, PDLIM7, RPS3, PSMB1, COPG1, USP14, DNAJC7, RPLP1, BACC1, DNAJB11, TACC3, DOCK2, SAP130, MCM5, THRAP3, GTF3C5, CBX3, OLA1, RP9, BZW1, KHDRBS1, CEBPD, FBL, RPL21, SSBP1, C5, SPTLC1, ZBTB17, WDR18, HYOU1, ACTG1, SQOR, CCT4, BAZ1B, HBS1L, APOBEC3C, PIK3AP1, MED21, LETM1, CHD4, RPS12, CDK2AP1, DDX3X, RPS2, CACYBP, MCM7, ATP5PB, UBE2N, PPT1, IWS1, GLO1, ATP5F1A, ASXL2, PRPF6, NSA2, STRAP, PSMB8, DBI, USP10, SLC1A5, RCN1, FAF1, MBD2, KIF20B, SF3B3, SMARCC1, ARPC5L, AKAP9, XTBD1, THOP1, PSMA7, DNAJA4, HSPA1A, STAT3, BATF3, PPM1G, CCDC18, UBA1, TPR, RCN3, HNRNPL, NFIL3, BLMH, PLRG1, YLPM1, EZH2, TTC4, RCOR1, SDHA, SRSF11, PSMC2, VAPB, BTF3, PM20D2, HNRNPA1, PCMT1, FKBP3, SMARCD2, ASNS, ERP29, PDIA6, RPL34, RBM14, ERH, NAA50, NSF, COPA, RPS19, TAF10, RPUSD3, KITLG, DYNC1LI1, BOLA2, USP5, EIF4G1, TXLNA, SUPT16H, PSMD4, TXN, SRSF2, HNRNPH1, EIF3K, MACROH2A1, CRCP, PSMA1, PSMB4, ARG1, CCT5, PANK4, TMED10, SKP1, EEF1B2, TEF, ACTN4, ABHD14B, EIF3G, DNAJC8, CCT7, CTSZ, WDHD1, ZNF24, TXNDC5, H1-4, LIG3, EIF5B, RPL7A, IRGQ, GATAD2A, BAG6, ZYX, DBNL, TERF2IP, RPS15A, RPS7, FLNA, HNRNPA0, PPP5C, H2BC14, GBE1, AARS1, PUM2, EPRS1, RPL10A, XRCC5, CASP1, PPIA, POLB, MAP2K1, CCDC9, TAGLN2, NEK4, XRN2, NDUFS1, POLE3, CELF1, NRF1, LASP1, POLR3A, SRP72, DFFA, CTBP2, YBX3, VARS1, SEC22B, SNRPC, CNN2, RPS25, SFPQ, ATIC, SAP18, CENPQ, RBM7, CSDE1, NELFE, HMG20B, DNAJA1, PLIN3, C1QBP, CD44, PFDN4, ACAT1, YTHDC1, TUBB, SPIN1, GOT1, IRF2, POLA1, COX4I1, HMGB1, ILF3, NAA38, PRRC2A, PEX19, KARS1, FKBP11, H2AC21, ZC3H4, SMARCC2, FLII, RPL30, IRF8, SERPINB1, H3-7, KPNA2, CCT2, SIN3A, DDX39A, NME1, VTA1, CTR9, THOC5, POLR1G, BRCA2, SCAF4, DDX46, CAPRIN1, TUFM, RPL4, SNRPB2, PRDX1, UBE2Z, ZNF622, CLTA, DNTTIP2, EMD, UBE2C, JUND, YWHAQ, PSMA4, SMC4, FIP1L1, CCT3, CHAMP1, CTPS1, SERBP1, RBM39, HYPK, TRMT112, CEP170, EIF2AK4, KRT6B, ZNF574, HADHB, POLD1, ABCE1, LSM7, PGK1, NPM1, SNRNP70, OGDH, NDUFAF4, SMARCE1, CSE1L, COX17, ELMO1, PSMA5, TBCB, SH3BGRL3, KDM1A, NEDD8, UBXN7, METAP2, SF3A1, COPB2, COPB1, IGF2BP1, ELAVL1, SF3B1, ATP6V0D1, TCOF1, DARS1, CSTA, ZNF319, U2SURP, ENTPD4, AHNAK, SUGT1, FH, PSMC5, MIX23, SF3A2, UPF1, RPS6KA3, EML2, DENND1A, MMS19, HK1, NUMA1, OAT, FOXK1, DYNC1H1, TRAP1, LDHA, RPL27A, SF3B6, PHB1, HCCS, RPL18, SPTBN2, HDGFL2, XRN1, GLS, ASPM, GNL3, AIFM1, USF2, MTA2, ZC3H14, MAX, TUBA1A, YWHAH, POLR3F, BAZ2A, NUP62, NGDN, ADAR, PSMA2, TTC1, TRA2B, TKT, CTSB, DCP1A, HCFC1, SNRPE, DNTTIP1, RECQL, RSL1D1, H1-5, PA2G4, FUBP1, YBX1, SERPINB12, MKNK1, GRB2, RARS1, TRMT10C, EIF5, PSMD11, UQCRB, CCDC47, PAICS, YWHAZ, MAGOH, RBBP4, EWSR1, SOD1, TOP2A, ACLY, PSMD12, AP1M1, SUZ12, UBE2I, SMC2, P4HB, TIMM50, NUP93, CSTF2T, ARCN1, SRP9, PTPN1, RANGAP1, MTA1, PNKP, USO1, FARSB, KRT78, GSTK1, CAT, ZNF362, RPA2, BZW2, IKZF1, DEK, WTAP, AATF, EHMT2, UQCRC1, RPL12, CHD7, PFN1, RPS6, MAP4, PHC3, TSR1, LGALS7, NUDT5, ZNF207, UBE2M, NIBAN1, EZR, VRK3, LYAR, CALR, ATF2, GNB4, RAD23B, DYNC1I2, CAPZA1, FOXJ3, RUVBL1, ACADM, AKAP8, TFAP4, CSNK2B, ACOT7, JUP, PEX1, DDX50, HTATSF1, H2AZ2, H1-2, DHPS, RPL13, MCM4, POLR2H, CAD, HNRNPM, RPL9, RPS13, CBX5, PBX2, LAMTOR3, HMGA1, TOMM22, RELB, HSPA8, RPL18A, CYC1, OTUB1, RPRD1B, VDAC2, ARPC5, PALLD, DHX9, VAPA, CEBPA, ARPC3, H3C15, DNAJC9, NAE1, RPS3A, RRBP1, RPL31

Column: mmc5.xlsx-Data-Gene_names
Caption: express a high amount of CEBPβ and analyzed the CEBPβ interactome by mass spectrometry (**Table S4**)  Table S4. C/EBPβ Interactome in SU-DHL cells, Related to Figures 1F and 1G
Genes (1454): YARS1, RPS4X, VDAC1, MYO1G, DDX20, CBX8, RUNX1, TCF20, TUBB, DIS3, HMGA1, USO1, TXLNA, HNRNPA2B1, ADRM1, FLOT1, MBD2, NPEPPS, XRCC6, SNAP23, RPS5, SF3B3, CEBPB, HMGB3, PRRC2C, RPL32, CLU, UBQLN1, PTPN1, EIF5, SET, PSMB8, PUM2, COX17, NAP1L1, TFAP4, RFC1, UBA2, PTMA, TIMP1, NCOR2, PARK7, BCLAF1, BLM, DDX1, CSTB, CHTOP, LRRFIP1, SRSF5, IKZF1, TOMM22, CDV3, MKNK1, WDR26, UBE2I, RUVBL2, RPL27, PRPF3, SON, GBE1, TERF2IP, TOP3A, NCOA5, TMX1, OTUB1, SHMT1, VBP1, GLO1, CTSZ, KIF15, PGM2, RPL30, DNAJA3, LACTB, HNRNPDL, RAD23B, LSM2, PRPF6, RPL17, SERPINB1, KRT3, RPS6, LARP7, RBM14, HADHB, B2M, ARHGEF7, H2AZ2, NACA, HSPB1, PHC3, SNRPG, CHMP4B, POLR2H, PPIL1, NME1, TARDBP, CLIP1, HMGB2, RPLP1, PEX19, RPL23A, RPL5, BPTF, KRT16, RPL19, RALY, ZNF622, ENO1, CUX1, NUFIP2, ATF2, BATF3, MTPN, P4HB, CANX, CEP295, SNRPA, PRDX2, TARS1, VTA1, KRT14, BRIX1, SBSN, MRPS22, BEND3, MACROH2A1, SRP68, SMN1, RAN, PSMD12, RTCB, TAGLN2, GTF2H1, NAT10, GNL3, S100A9, PFDN6, RPL7, FYCO1, SMU1, SNRPE, FKBP3, BACH1, DBI, SAMHD1, HSPH1, HMGN2, CD2BP2, STAU2, HCLS1, CEBPG, IRF2BP1, NFAT5, SRSF7, POLD3, COPB2, DRG1, POLR2E, PRMT5, ATXN2L, UTP14A, HNRNPM, DDX21, HNRNPL, ABHD14B, MCM5, CCNT1, PRKDC, PFN1, IPO5, MTHFD2, BANF1, EWSR1, MAFK, EEF1D, NSUN2, SUPT16H, GAPDH, SP1, AKAP8, RNF2, PSME1, LIG3, RPS25, HK1, PRKD2, POLA1, HMG20B, NDUFA10, RPS8, GIPC1, COPE, KITLG, MRPS34, RPL4, ZC3H14, SCAF4, SRSF6, ACTL6A, KPNA2, SLC3A2, ECH1, IRGQ, STRAP, HMOX2, CDK5RAP2, S100A11, MARK3, TSHZ3, SFXN1, LAMTOR3, ALYREF, SPECC1L, COX4I1, COX5B, KRT6A, DHX15, MTA2, SEC22B, PSMA1, SF3B2, GATAD2A, STMN1, UQCRB, THOC1, DCAF8, CPNE1, RPL3, OGFR, SRP54, CSE1L, LARP1, OAT, FAM120B, SRRM2, CCT7, SRP9, KRT10, SERPINB12, UBXN7, HSP90AB1, SRRT, ZNF644, H3C15, GGH, ACSL4, CALU, EPRS1, SEH1L, CDK1, CCAR2, CSTF2, CENPF, ZC3H4, BRCA2, SPTBN2, EXOSC10, ERCC1, TLE5, FUBP1, EIF3B, IMPDH2, DNTTIP1, YBX3, PABPN1, HNRNPU, SUGT1, NEK4, LDHB, NUP133, CETN2, FABP5, CYC1, ELAVL1, CAST, NANS, DDX41, RBM10, NOL7, PDE4DIP, CEBPD, SNX1, RPA3, RBM42, EIF4A1, SNRNP70, ATP5IF1, AK4, ALDOA, ADAR, USP7, KRT1, PAFAH1B3, AIP, UBE2Z, RPL14, U2SURP, NUDT5, ELMO1, BAZ1A, ASCC3, RAD23A, EIF3I, RPS14, ELP1, CTPS1, TIMM50, DRAP1, PBDC1, POLE3, MMS19, HTN1, AIFM1, DLAT, PKM, FOSL2, EIF3E, RANGAP1, ASNS, KHDRBS1, YTHDF1, EFTUD2, GTF3C4, HP1BP3, ARCN1, CMPK1, NUCLEOLIN, CDC27, TRA2B, BAZ1B, SDCBP, AHCTF1, CHORDC1, ALK, PHB2, RPUSD3, SEC13, NSF, PSMD1, YWHAZ, MSN, PRPF40A, SPC25, SMC2, INIP, IWS1, TPR, MARCKSL1, VRK3, UBTF, VDAC2, KRT6B, MVP, IMMT, CCDC12, GOT1, COX5A, CCDC97, RPL27A, SDHB, H2AC7, STAT3, RPL10A, SBNO2, NAIF1, ARG1, PRDX4, APIP, RPS20, PSMD6, FH, RANBP1, DSG1, UBA1, ARHGEF1, TNS3, CBX5, HOOK3, SMCHD1, HNRNPAB, NDUFS1, DNAJA1, PKP1, ATP6V1A, UBAP2L, FARSA, CDK9, PPP6C, AP1M1, ASXL2, SCCPDH, CIC, CAD, MSH3, RPL23, HDGFL2, P4HA1, PSMA3, SHKBP1, PYCR2, PES1, GTF2F1, NAA38, CIRSR, RCOR1, TXLNG, SYF2, DUT, NUMA1, FEN1, CNOT2, LCP1, ERP29, ABRACL, RAD50, KPNA4, SFN, TPT1, ACTB, GATA3, NSA2, DHX8, TEAD4, MTA1, CPSF6, PPP1R12A, CTSL, VAPB, EIF2B3, TSR1, AKAP8L, RBM8A, SCYL2, COPG1, DHPS, YWHAG, PCBP2, TLN1, GTPBP4, PRRC2A, TERF2, COPS5, ARFGAP1, POF1B, TFRC, RPS28, RGS10, MAX, TCHH, RPL11, SSBP1, EFHD2, POLD2, HNRNPH1, CTCF, IGF2BP2, TOMM40, CEP97, TUBA1B, PABPC1, SYMPK, ACLY, TMSB10, GSTK1, ATP6V0D1, SYAP1, NAA15, POLR1C, POLR3F, HNRNPA3, COPB1, DHX9, PRPF4, USP10, PSMA6, FNBP4, YWHAQ, PLIN3, STOML2, PRKCSH, PDIA6, EIF4H, SOD2, SETX, TICRR, DBNL, ARL6IP4, PRP4K, MDH2, FUBP3, CDC37, SMARCA4, RPL12, PPHLN1, BZW2, MSH6, DYNC1I2, SF3A3, GTF2A1, LUC7L2, LAS1L, BZW1, VIM, LSM5, ZEB2, KPNA1, GRWD1, PYCR1, NAP1L4, NDUFAF4, POU2F1, CHD7, SAFB, WDR18, HLX, SNW1, DR1, SMARCC1, MSI2, PSIP1, CBX3, BCAP31, LACRT, GMPS, DCTN2, FKBP8, PFDN4, WBP11, MAP2K1, RPL18, CHERP, AARS1, HNRNPF, SDF2L1, USP11, TXNDC12, KLC1, RPA2, SMARCB1, SH3BGRL3, TALDO1, WDR1, MTUS1, YEATS4, HTATSF1, ZNF207, UBP1, RPL35A, KRT9, PGRMC1, CCT2, RPS21, SSNA1, C5, CCAR1, RPS13, PNKP, EHMT1, PDCD10, PHGDH, ASH2L, PHB1, SRSF11, LRRD1, SUMO1, RP9, PLRG1, UGP2, IFI16, ANP32B, VEZF1, MCM2, GYG1, DTX3L, AKR1B1, TIMM44, SPTLC1, RPL24, USP14, ZBTB33, LARP4B, RFC4, PSMC6, PRDM7, H1-2, SMARCE1, WDR76, UBE2M, RAB7A, RNASEH2A, NKX2-2, ZNF384, SF3A2, PYGL, PDAP1, PPT1, RBX1, MID1IP1, ZYX, KIF14, RPS24, MKI67, FLG2, DYNLRB1, RPS18, DEK, SMC4, COLGALT1, BUB3, NOLC1, TSG101, STATH, NFYC, ALDOC, ATP1B3, SMC3, NUP153, RCN1, CLIC1, PABPC4, RPL21, NUTF2, HPRT1, SUPT5H, PCMT1, YTHDC1, PHF5A, DBT, SNX6, SF3B5, EEF2, CDC40, HNRNPA1, IRF2, COG3, TOR1AIP1, DNAJC7, SRSF2, FLNA, TRA2A, COA3, RPS3, SF3B1, GPI, RPS19, ARHGAP45, TCP1, JUP, KIF2C, DDX18, HDHD5, CEP170, HINT1, CCT6A, YLPM1, SQOR, COP1, ATOX1, RPL28, NAA50, EIF4G1, DDX23, ELOC, KRT6C, LRRC59, PDHB, TEF, GDI2, TAF7, PCM1, LMNB1, CDK6, RACK1, EZR, CREB1, PSME3, CALML5, KRT19, PSMD11, NFIL3, DDB1, SPATS2L, SPC24, PEX1, YAP1, HSPA8, UBE2C, GGCT, SP3, NAE1, CAPRIN1, POLB, KPNB1, RPL31, CCT3, FTL, SNRNP200, RAB5C, NIBAN1, ATF4, GRB2, UQCRC1, SEC24C, MRPS6, ZNF326, CELF1, MSH2, GID8, NGDN, CACYBP, SAP18, CBX1, LEMD3, DNMT1, APEX1, ZW10, MPHOSPH10, NDUFA2, RCC2, S100A6, SRSF1, HNRNPUL1, ALB, SMARCC2, HSPD1, ST18, ABCF1, RPL13, POLA2, EIF5B, RASGRP2, UPF1, ABCF2, PIP, POLR2D, SHMT2, NMI, ERO1A, CDK2AP1, RPS11, LDHA, ACADM, CCDC9, PSMC5, CDC73, WDR5, PPP2R1A, STXBP4, ZNF24, SGTA, CASP1, RPS10, KIF20B, DDX5, CTBP2, DPYSL2, SNRPB2, CFL1, APEH, GALM, TRMT112, FKBP4, H2BC26, SRSF4, CENPQ, YBX1, HSPA9, ATF3, ACIN1, ZNF22, PSMB1, SARNP, MYH9, TRIM21, FBL, FOXJ3, CPSF4, PPIE, SERPINA1, CCT4, UFM1, CAP1, KSR1, NFKB1, WDHD1, ANXA11, QRICH1, FTH1, RUVBL1, PSMA2, PSMD3, FARSB, NUP35, RPL6, MCM3, RBM39, TPD52L2, SEC16A, GOLGA4, DENND1A, NUP93, MRGBP, DCTD, TSLIG3B, DYNC1LI1, ETS2, ANXA1, RPRD1B, RARS1, PRDX6, APOBEC3C, CTR9, SRP14, CASP14, PAF1, DOCK2, CCT8, RPL22L1, TXNDC5, SSRP1, PM20D2, RELB, RAB1A, UBXN1, EMD, PTGES3, IFI35, FYTTD1, XAB2, LSM7, MAP4, APMAP, AHSA1, MTHFD1, PSMC2, PPA1, YWHAE, PMFBP1, ANP32A, HCFC1, GNB4, COPS4, TMED10, KARS1, H2AX, HARS1, MTDH, LGALS7, SERPINC1, DDIT3, SPIN1, SLC1A5, PRPF19, ACTN4, SMARCA5, APRT, TP53BP1, ACADVL, MDH1, NELFE, CAPZA1, AATF, WDR82, HNRNPH2, TLE3, TACC3, TRMT10C, SKIL, FAU, TCF3, TIGD1, DNAJA4, NUP214, CAND1, RECQL, ALDH1B1, KIF5B, TRIM33, TRIP10, RRP7A, LUC7L3, PIH1D1, VARS1, TIMM8A, HMGB1, PSMB4, MIX23, H1-4, HNRNPA0, HNRNPH3, CD99, RPL7L1, H1-10, PSMB7, MCM7, TAF10, PSMA4, IGF2BP1, HEXIM1, ACAA2, MRPS23, FAF1, ARPC5, HNRNPK, SRSF9, ARHGDIA, SNU13, TXN, LSM14A, S100A14, VAT1, AHNAK, XRN2, MED21, CSDE1, RPL18A, PPP2R2A, HDAC1, TCERG1, SRRM1, CBX6, DHX36, TCOF1, VCP, SDHA, SGF29, PDCD6IP, ARHGAP4, ETV6, VASP, JUN, SUB1, RBBP8, PDHA1, CEBPA, WDR83, EIF2A, NOP58, WDR33, ERH, MYDGF, STIP1, FLNB, THOC7, CPSF7, FOXK1, MGME1, XRN1, RCN2, GLRX3, XRCC5, TSGA10, ATP5F1B, XPC, PNN, ILF3, PRPF8, ATP5PB, ATIC, CCDC6, CYCS, PGD, OGDH, IARS1, LYZ, TPM2, NOSIP, GART, PAK2, STOM, PDCD5, TPI1, ATF7, BCAS2, TIPRL, EIF3K, CLPTM1, OPA1, EIF3D, CRCP, SNRPD2, PPIA, NOP56, SLC25A3, CASP4, TUBB6, TFG, LYAR, RPA1, NME2, NUP50, FAM50A, PCNP, CSTF1, NPM1, S100A10, TMF1, RPL7A, EDC3, NRF1, RRBP1, CNP, IMPDH1, GFM1, SIPA1L1, MCM4, SEC24D, ARPC5L, MCM6, SNRPC, ASPM, NDRG1, SART1, NONO, WARS1, TBL1XR1, SOD1, HNRNPC, FASN, RNPS1, YTHDF3, PSMC1, PBX2, AZGP1, RPL3L, ISY1, THOC5, POLR3A, GTF2I, PTCD3, PRDX1, FIS1, IQGAP1, TMPO, KRT4, LASP1, CCDC47, RBBP4, CD163, EHBP1L1, SMS, RPN2, HEBP2, RBBP7, TOP1, AIMP1, PGAM1, EZH2, TBC1D15, NFYB, PFDN2, DDX17, SSB, TUBB3, RANBP2, PHF14, ZNF319, OLA1, CLNS1A, RTRAF, RBMS1, LMNB2, PRCC, HSPA5, SRI, IRF8, POLR2L, SNRPA1, DDX27, ZHX2, H2AZ1, TCEA1, GON7, IDH3A, AHCY, PSMD13, RPL9, JUNB, POLR2G, RALA, ANXA3, ACOT7, PPP5C, EDC4, FIP1L1, TIMM13, PCNT, AKAP9, PSMD2, DNTTIP2, GSTO1, TKT, BATF, RSF1, RIF1, NAA10, DDX6, CLTA, ZFR, CHD4, EIF2AK2, CHCHD3, IRF2BPL, USP5, NASP, HDAC2, MAPRE2, DLD, STK4, TUBB4B, PTBP1, CRIP1, AGPS, HDGF, HADHA, ENY2, DCP1A, LUZP1, HSP90B1, GTF3C5, KRT2, ACACA, PGK1, DDX50, METAP2, MATR3, SRSF3, RPS6KA3, H2BC13, TUBB4A, CSTA, BAG2, NDUFAF2, S100A16, RFC3, TTN, RPS7, HSP90AA1, POLR2B, HLA-A, IRF4, SRP72, WTAP, BAZ2A, PBRM1, AK2, PA2G4, KTN1, STAU1, PRMT1, AGFG1, MAP3K3, DNAJC9, SKP1, GIGYF2, USF2, UHRF1, PALLD, RRP1B, BRMS1, ZNF292, NUDC, EIF3G, SEC23IP, PSMB3, NOP16, PFDN5, S100A8, RPS2, NFKB2, EML3, YTHDF2, ACTG1, ILF2, RUNX3, CDKN2AIP, TTC1, SERPINB4, COPZ1, EHMT2, EIF2AK4, TRAF3, CD44, RPL36, XTBD1, POLR2A, ALDH18A1, TRAP1, TTC4, ANP32E, CDC5L, RPS3A, MBD3, PFDN1, NDUFS3, MAT2A, EML2, PLEC, HRNR, PIK3AP1, SAP130, BLMH, G3BP1, DPY30, RRM2, DCD, GSTP1, RPS23, LCOR, HSPE1, OSBPL9, H4C1, CLTC, GLOD4, PGAM5, ZNF281, PSAP, ZC3H11A, G3BP2, CEP55, CAT, XRCC4, PSMD8, COL1A1, POLDIP3, NUP98, ZNF574, PCBP1, YWHAB, LETM1, CNPY2, C1QBP, YWHAH, PSMA5, H3-7, HELLS, EIF4B, ZNF638, ZC3H15, MAPRE1, THOP1, DDX42, TOMM70, TBCB, TRIM24, PSPC1, HCCS, ACAT1, SF3A1, H1-3, ZNF362, CCDC18, NMT1, PEBP1, LYPLA1, DDX46, HSPA1A, RPL15, SAE1, ARPC3, GPATCH8, CALR, NOP2, SYNCRIP, SPART, HYPK, BCL7C, PRKAR2A, ILKAP, NEK9, PARP1, THRAP3, PDIA3, EEF1G, HYOU1, JUND, GATAD2B, PSMD4, NAPA, UCHL5, EIF2S2, ACTR2, SERBP1, PUF60, FLII, RPS16, LEO1, MRE11, MYCBP, AKAP1, RBM7, FKBP5, TBCA, NUP62, RSL1D1, EDF1, PSMC4, LUC7L, U2AF2, SERPINB3, DYNC1H1, CDC42, MIF, EEF1B2, CHAMP1, DSC1, RBM25, KRT5, XPA, GTF2H4, RTF1, BAG6, CCT5, UBA6, RPN1, BMS1, GIPC2, LMNA, TPM3, GALT, SURF4, PSMC3, NUDT21, TRIM28, SERPINH1, KLC2, DNAJB11, MNAT1, MTREX, GOSR1, RPL22, PDIA4, SF3B6, NCAPH, HSPA4, SFPQ, VPS54, TPM4, DNAJC8, XIAP, LTF, RAC1, DNAJB1, ARMC6, PNP, DLST, KDM3B, FHOD1, IRAG1, RAE1, NAF1, RPLP2, SAFB2, KDM1A, RAB14, PAICS, MAD1L1, VAPA, HMG20A, RPL29, PRPF39, ETF1, RPS12, NDUFA8, STAT1, KRT78, CSTF3, SUZ12, PDLIM7, SIRT2, SNRPD1, HBS1L, DKC1, SKA1, CSTF2T, SMC1A, TFAM, RPS15, EIF2S1, H2AC21, TOP2A, PURA, TUBA4A, TGM3, RFX1, QKI, NCOR1, ENTPD4, RBM17, RPL34, SF1, DSP, SNRPD3, DARS1, H1-5, ADNP, SIN3A, PANK4, SLIRP, FOSL1, PPIB, EIF3J, FKBP11, TNPO1, CRNKL1, BTF3, PPM1G, EIF4A3, RPS15A, RBM22, SUCLG1, POLD1, CBFB, MYL6, ZBTB17, CDK13, XRCC1, RAB11FIP2, RCN3, ATP5F1A, LRPPRC, FLG, GLS, IK, HSBP1, CTSB, RPL8, DNAJA2, MANF, CNN2, KHSRP, PPIL3, TUFM, POLR1E, CREB5, NBR1, EMG1, EIF3A, DFFA, ABCE1, GRPEL1, FUS, COPA, HNRNPD, LONP1, RRS1, UQCRC2, DPF2, QSER1, DDX39B, XPO1, SF3B4, ACBD3
